Source: Rummagene, which extracts columns of genes from supplementary tables. Genes are given as human symbols even where the study used another organism, and not in the table's order.

Genes (886): PIK3R1 PSMD5 TBC1D10C PGM2 VPS4B CAPNS1 CIAO3 CARHSP1 CASP3 ISOC1 GSTM1 RGS10 BROX NIPSNAP3A DEF6 HEBP2 ZNF512B ERCC4 RRN3 LAIR1 ARHGAP15 DDAH2 APRT ASPSCR1 RPRD1B PPP1R21 PACS1 BRK1 SULT1B1 S100A4 AHSP PAG1 TTC9 GMFG CRIP1 AGAP2 RNASET2 CAPZA1 SHC1 PLCG1 VAMP3 TPM3 TSTD1 MNDA NHERF1 ARHGEF1 UROS LSM7 SEPTIN1 FECH HDDC2 AGTRAP GLRX CD3D PLCL2 SNX6 ENGASE MRE11 ANXA11 RELA CASP1 DOCK8 ERBIN MAST3 BANF1 LHPP CASP10 NUBP1 DNM2 SOD1 PIN4 IDH2 H1-5 THEMIS2 FKBP15 TAF9 NDUFS4 GRK6 USP47 PRXL2B EML3 STAP1 CZIB SELPLG ARPC1B MOB2 PGM1 MAPK3 FYTTD1 SUB1 PSMD10 CTSB PDP1 SERPINB9 TES CD3G HCLS1 PIP4K2A GUK1 NAGK SPN LASP1 PRDX2 PDLIM2 CRTC3 TAGLN2 PYHIN1 PAXX ABI1 NAXD HCFC1 ARHGAP25 ITGA4 EPPK1 LIMD2 BCR TBXAS1 RAB24 TALDO1 PPM1F SEPTIN6 GIMAP8 PHF1 NOSIP ARHGDIB CIB1 MYO1F LYZ TKT MAF1 CYBA ACAD8 MGST3 ABRACL IRAK4 MAP2K2 HDDC3 NAAA RAB4B OPTN SPATA13 IPCEF1 SEPHS1 CAMK1D FLI1 SH3KBP1 H1-2 MPO PRKCA CAP1 SAE1 COTL1 SHFL HVCN1 CCDC88B ANXA1 ACTR3 ELMO2 PARVG HBB GGACT SPTBN1 PRTN3 KRT6B ACAP1 PSMB9 ARHGEF6 GRK5 DECR1 RPA1 ANP32B FNTA WDR81 MCU EDRF1 LPXN WASHC5 ARPC5 ETFDH COX6B1 TPP1 ACTN1 CAMK2G SGTB EPHX2 PUDP STK26 CHKB RPS6KA1 FLOT2 MYO9B IKBKB SP4 RASAL3 SH3BGRL FN3KRP GON7 SEPHS2 MDP1 SIPA1 DYNLL2 DIAPH1 YWHAB MAPK14 HMGCL COQ5 S100A9 TMEM63A AGPAT1 STK38 ORAI1 SLC25A24 PLEKHO2 OTUB1 MIEN1 PLIN3 SBSN CFDP1 RAB3D STX7 PRKCH GIMAP5 LPP UBE2V1 CORO7 APPL1 TMA7 EVL AAK1 ABRAXAS2 SRP9 APAF1 AKR1B1 RTCA GIMAP7 PLEK BKGD PACSIN2 CHMP7 TRAPPC9 GIMAP1 ING1 NR2C2 NCKAP1L KCNAB2 KBTBD11 GLOD4 CCM2 RP2 MAPKAPK2 PRKCQ MDH1 CAPZB EGLN1 PBXIP1 PTPN18 PDCD4 PTPA KYAT1 STX17 S100A8 CYBB NFYC TAOK3 DENND4C CYTIP MAP2K1 UBLCP1 SERPINB1 GPSM3 RAP1B RASA2 MAX GIT2 SAMD9 FMNL1 FNBP1 EPM2AIP1 DCD EHD1 ERI3 LGALS9 LZIC SRP14 HAUS1 F13A1 TMLHE CBL HP1BP3 DBNL EML4 ETS1 GALK2 TOM1 PSTPIP1 PPOX DR1 ARHGAP4 CLTB NIPSNAP1 WAS GIMAP2 CD27 HERC1 SAP30L PPP2R5A SIT1 MAP4K1 GALT ADA CCR7 SERPINB3 PRKAR1A RABIF PSME1 CRYL1 ARHGEF7 ARHGAP45 BPNT1 ATP2A3 AIDA SH3BP1 ZNF777 UBA6 ADSL S100P CD28 MTPN INPP4A ANKRD13A ARPC4 BACC1 CFL1 CD3E PCIF1 CSK CMAS UBA1 DRAP1 CARD8 RNF213 CUTC SAMHD1 NIF3L1 LIMD1 CD4 DGKA ERMP1 MAPK1 GPA33 ACADS PTRHD1 PPBP TSN ARRB2 NDUFS6 HIBADH HDHD2 CAPG UIMC1 AP1G2 NAE1 ITGA2B NTPCR MINDY1 MPI CTSD GBP1 GNAI2 UBASH3B PPIP5K2 WDFY1 RBBP9 WASF2 HDHD3 H1-3 RCSD1 GPX4 ACSS1 DOCK9 PDLIM1 APBB1IP GSTK1 RASA3 PSMB10 DMAC2L ALDH2 GYG1 PURA LXN ACTBL2 PRPSAP2 HECA CRKL CAPN7 F11R CGGBP1 LSM3 FKBP1A GSTM2 FAM169A PSMB8 NEK9 SCRN2 ACSF3 XPA BDH2 ACYP2 HEBP1 PRPSAP1 APOL3 ALDH6A1 TMIGD2 GMIP PGGHG NFYB CD38 NFATC3 PRUNE1 HEXB ACTB DNPH1 DPP4 EPB41 TECPR1 LYPLAL1 VPS37B NFKBIB CYFIP1 INPP5D DGKZ GSTM4 SBF1 VPS13C SYNE3 SLC4A2 RPS6KA3 FHL1 SMARCA1 UBE2C PDCD6IP PSME2 AKAP8L WDR91 HAGH DENND2D SYNE2 LGALS7 UTRN S100A12 WDR44 FYB1 ABHD14B EVI2B NUCB2 VASP TRADD UBASH3A RPA2 LNPEP ADAM10 DERA VPS11 BID ERAP1 PPIA SMTN PPP3CA GRHPR CDC42 PRKAA1 LDLRAP1 ALDOC CCNY MYADM ATM HACD4 ABHD10 CYLD GRAP BABAM2 LRCH4 ARHGAP30 BIN2 DOK2 LEF1 VAT1 ARPC3 HIP1R C15orf40 DSG1 TBCC SCRN1 ETFB MDFIC VPS33B SELENOH ZNF512 TUBA4A CSTB WIPI2 NUDT3 RHOA ITPKB PRMT9 RIGI MAP1S GRB2 UPP1 RHOH RIPOR2 SEPTIN9 CAPZA2 BRCC3 BLOC1S3 GPX1 ZMYM2 CORO1A GMPR2 GABPA SKAP1 PYGO2 LTA4H LBH HSDL2 SIRAL1 APIP SELL ARHGEF18 H1-10 HERC4 ITGB3 PYGB ZZEF1 PML CAVIN2 AMPD3 WDR37 OSTF1 ISCA2 NAXE DBT COQ6 PRRC1 CCDC158 SUN2 TRAPPC6B SH3GLB2 RFLNB DAP PTER GLG1 SDCBP TOLLIP SPTAN1 NGLY1 GSR CYRIB MLYCD TMOD3 CCDC9 STAT5B TIPE2 HDGFL3 PRDX5 AKNA NECAP2 EIF4A2 PLCL1 PTPRCAP CNN2 PARP12 PPM1A PYCARD CCS PPCS IGF2BP3 SYNE1 SIRPG TPI1 FGFR1OP2 VPS26C ABI3 BCL9L CLC COQ7 UGP2 NMNAT1 CASP7 MGMT DCXR DCK NT5C2 CRTC2 ARAP1 RGS19 AZU1 ABR BLOC1S5 FLYWCH2 PGK1 ANP32A RASGRP2 RNF31 HNRNPUL1 ALDH16A1 DENND1C ARL2BP PLEKHF1 ITGA6 CD247 WIPF1 GSDMD COX5A NLRP2 MYCBP2 IST1 HBA1 RMC1 FAM107B NFATC2 PIK3CD FLOT1 ALDH9A1 SCLY PSD4 CALML5 DFFA DPYSL2 SEPTIN7 CASP4 ARHGAP9 RABGAP1L TNIK ANKRD44 KCTD12 BPGM ASAP1 TLE5 PPP3R1 TRAT1 DCPS CALM1 CTSC STK4 MICAL1 BAX ARHGAP1 UBA2 MAP2K6 TPK1 H1-4 THEM4 FLNB RAB32 SNX2 AP1S2 PARP10 POLR2M TSPO DLGAP4 NUDT16L1 BLVRB MYH9 TPRKB JAK1 UBA3 PKP1 GLIPR2 CLYBL TBC1D2B NUTF2 STK17B PLPBP ERGIC1 CTSG MYO18A LAT DCUN1D1 PECAM1 RETREG1 PECR GIMAP4 DOCK2 ATG5 PPP2R2D GOPC ROCK1 MECP2 MAU2 VPS26B ECI2 NISCH SSBP3 EPN1 ANKFY1 NIPSNAP2 DOCK11 PRKCB CAT PARK7 LCK CTSZ LCP1 AAMDC PLCB2 AP2A2 VAMP8 HSD17B11 ANXA6 CWF19L1 RO60 PRKACA HMCES MT-CO2 TTC39C LSM2 PPM1B CTSS HDGF NDRG1 TWF2 CRBN GGPS1 PAK1 PXN NCOR2 RHOG LZTFL1 COX5B ADPRS UBE2I EEFSEC ACTR2 GATD1 ILK CAPN1 S100B TRAF3IP3 CDK3 ABLIM1 PHPT1 TSLIG3B CYTH1 SH3BGRL3 PRCP COX7A2 NIBAN2 AKR7A2 ASAH1 CPPED1 MARCKSL1 S100A11 CHTF8 HBG2 CARD19 PIK3R2 PHKA2 SENP7 FGD3 UNK DNAJC8 SASH3 OGFR HMGN2 CRYZ CASP6 PRKACB AKAP13 LSM8 RIN3 MSRA THYN1 RASSF2 WDR1 CAMK4 SH2D1A SEPTIN11 PEBP1 RAB22A DPYD THUMPD1 NFYA EIF4E3 TSC22D4 SPTBN2 CHMP1B ACTG1 STK10 POU2F1 COMMD10 CCDC91 ELANE LSM5 ATP13A3 PGLS NCK1 NDRG3 CNPY4 LIMS1 RPS6KA5 COMMD5 RGS14 ZNF22 TCF7 MYL6 ALAD TPMT MOB3A TMSB10 BCKDHB BRD3 ADD1 THEMIS CRIP2 DHRS1 ACO1 NADSYN1 RAC2 RPA3 TRPV2 NSF PRKD2 NECAP1 BIN1 ABRAXAS1 GRAP2 PTK2B TARS3 RAB5B ADH5 HNRNPH2 NPEPL1 ITGAL VCL ZAP70 NAPRT ATXN3 COPS7B VAV1 PFKL HSD17B8 PANK4 SLC44A2 FCHO1 ZYX LDHB CBX8 AGO1 SLITRK3 PTPRA APOBR IL16 KAT8 CAPN2 ARPC2 C11orf68 HMGB2 EIF4EBP2 ARRB1 CYFIP2 PHYKPL DDX60 H1-0 DNAJB2 ACAP2 TSNAX TLN1 AHNAK IAH1 ADD3 LSP1 CRLF3 MBP PREP LANCL1 FCSK NRF1 NMT2 ARHGAP27 AK3 SSB MTMR12 YWHAZ PKN1 PPP3CB
Column: mmc3.xlsx-Th17_vs_Thp_Common_Down-Proteins_detected_as_differentially_expressed_between_Th17_and_Thp_and_down-regulated_in_Th17_when_compared_to_Thp_at_both_24h_and_72h

Genes (742): AHCYL2 C5orf22 GPN1 RPL4 PDAP1 DDB1 TREX1 APOBEC3C SUGP2 RER1 ENO2 RPS14 GINS4 UQCC6 RPS28 RAB29 TRAFD1 DLGAP5 CCT7 RNF20 SPC24 NSMCE4A ZCCHC8 MRPS30 THOP1 MTRR DOK1 FRA10AC1 KIF1B TNIP1 PSME4 CNP COPS7A GOT1 PMVK INPP1 C1QBP LSM12 DHX57 XPO1 RPL38 MNAT1 HSPA4 TTLL12 PRRC2A EIF3B EIF4H NUDCD1 GPKOW AASDHPPT PFDN4 TMF1 CCNA2 CNPY2 COX15 CC2D1A ANAPC4 COQ8B CCDC6 COPG2 ASCC1 CORO1B WDR77 KIFC1 RPS3A TLK2 UBR7 GDI2 CDV3 PLSCR1 ANKZF1 MRPL46 CSE1L RPL32 SURF4 NDC1 MRPL18 EIF3J SPAG5 KLC1 EIF2D IRF7 EIF6 HELB PBK CD81 RPUSD2 TRIM27 RAB5A RTN4 RPL7A SHMT1 HNRNPLL SPAG9 PLD3 OSGEPL1 ZNF706 CIAO2A SYNCRIP ACTN3 EIF3K YAF2 GEMIN6 QRSL1 EMC4 FEN1 RAB18 ORC3 KIF23 PA2G4 RPS12 DIS3L2 DYNLT1 TBK1 UBE2Q1 PSMD3 CCT5 BUD13 DHX29 MSH2 CBS UNC45A TRMT2A HMMR FAM91A1 TOP2A RPL35 DCAF8 LSS ZFC3H1 FAM111A HIRIP3 USP19 CDYL LTN1 UBFD1 CAMSAP1 TBCD RBBP7 RALB DHX15 NARS1 CARS1 CCDC124 DNASE2 CDC45 DPAGT1 SFXN1 NUP107 TIMELESS MRPL13 SPG21 SPOCK2 TUBB6 NUP58 NAA10 VRK1 ACSS2 APOBEC3G ACY1 KPNB1 RMDN1 SUPT16H LRRC40 TBCE KANK3 PGP LAMA2 ADI1 CLPP GOLGA5 CD9 FANCD2 PGM3 PUS3 BAG2 PPP1R14B PREB MAGED2 SSRP1 ELP3 SHCBP1 DNAJC19 BAG4 NUP54 TUBB NCAPH MOSPD2 KIF2C STAU2 ZNF622 PPP5C TUBB3 HSPA14 KIN COG5 MFF STX11 R3HDM1 NT5DC1 PPID MAP4 PEA15 ANAPC10 RPS3 HBS1L KLHDC4 FBXO6 LRBA NT5DC2 EIF5 RAB33A IPO9 MYH10 RABGGTA PUM2 MVP PHYHD1 PRDX1 FBXO7 FAH ATG4B PMS1 EEF1E1 COPZ1 VPS37A TUT7 PGM2L1 DHX16 ELP1 TUBB8 NAA20 STRAP MRPS12 PSMD1 NSMCE1 CEP43 IFITM2 PPFIA1 PSMC4 DDB2 EIF3F POLE3 METTL13 NUB1 NUP43 CCT8 TYMP NCAPG2 RPL10A ZYG11B UMPS RPL36 CCT6A RFC2 FKBP8 GTF2F2 DRG1 GEMIN8 USP33 CAMK1 RPAP1 TPX2 NSRP1 TXNL1 IDH1 REXO2 RHOC CHMP5 ERI1 ARL2 COPE GTF2E2 GOLPH3 NUSAP1 ABCB8 PCK2 CCDC51 CD2BP2 UBE3C PAPSS1 TRIP13 FXR1 ITGA5 WRAP53 BST2 DTX3L UROD RSRC2 CIP2A CIAO1 UBE2K CDC16 TXNDC9 PIH1D1 PFDN2 HMGB3 EXOSC3 NTMT1 NUDT1 LPCAT2 RBM23 PSMC5 CMTR1 PSMD13 ODR4 OAS2 CHRAC1 CMTR2 RPL23 EXOC6 HAUS4 PTGES3 RRP8 ATRIP TTC9C ERO1A MIF4GD HEATR6 RPSA SP100 EEF1D UCHL5 PMPCA AP3D1 CD58 AFTPH BIRC6 RBMS1 EIF3L SDF2 PEX3 ALDOA RPL12 ENO3 NDUFAF7 RPS15A OASL GLMN ARCN1 PSMD6 RPS17 CKAP5 FBXO22 HEATR3 NEDD9 CFAP298 NAA35 LAMP2 GTF2E1 KIFBP GALNT1 VCP TNPO1 TUBB2A RAB39B PFDN5 FBRS TUBB4B EMC8 MYG1 DUSP23 RPS11 EARS2 EPB41L2 GATB AAGAB ARG2 LAP3 STAT2 KNSTRN ASCC3 PPA1 ZNF217 MEMO1 ZFPL1 PTPN1 UAP1 DDX19A STIP1 ATAD1 RTN3 RHEB CENPM GNG5 CIAO2B TMEM14C HSD17B4 AIMP1 MTR DNAJA2 KATNA1 ZFP36L2 RPS15 PSMC2 EIF2AK2 LIMA1 PGAM1 UBE2M PPP6R3 PIP4K2C GALE TRIP10 RPL5 NAPG OFD1 PSMG4 PPP2R2A MMAB SUGT1 CORO1C HAUS5 EIF4ENIF1 AIMP2 PLAA RFC3 PRPS2 MLKL UFSP2 SBNO1 TEX264 EZR SETD3 GLO1 PSMD2 RRAS2 AP3M2 PSMC6 ESPL1 HYPK CCDC61 TUT1 VTI1A RAB3GAP2 POU2F2 EIF2B1 THUMPD3 PARP9 ETV6 KIF5B SETX RPL17 CTR9 LACTB2 DYM PLS3 GCN1 NUDCD3 TMCO1 TXN ABCB11 METTL5 SLC4A1AP RANBP1 PSMD14 EMD PSMD12 MMS19 HSPE1 NLE1 NEDD1 TTC33 MPHOSPH6 IFT25 RPL30 GTF2F1 KARS1 GLRX3 MGME1 CEP55 RINL PSMC1 HACL1 NDUFAF2 CCDC50 TTC39B DCTD ATXN10 RTTN SBDS USP10 PALLD ATP2C1 ARL3 IKBIP MOV10 DPH5 RAB11A GMPS PSMG2 FNBP1L SRGN EXOSC8 STAT3 PSPH CMC2 RNF126 SNX5 EIF3D CPOX CACYBP SNX9 CD55 ZC3H7A KTI12 RPL18A NUDT4 ACAA1 CDC23 OLA1 RAB7A RAB1A SLAMF6 PPM1G AP1S1 GEMIN2 CLK1 UBE2A RAB9A MX1 UEVLD MTHFD1 PSMD7 PDCD5 ATPAF1 NCAPG FANCG TRIM5 RFC1 DAGLB VDAC1 SCP2 GNPAT ITGB1 ZC3H15 MED30 CCT2 PAIP1 NASP MAP2K3 JMJD1C RANGRF EIF2S2 NPRL3 LDHA LGALS3 PSMD8 SRGAP2 IFIT3 PSMG1 CLIC1 PRMT5 LRSAM1 CETN3 EIF4E2 IFIH1 AFG2B FAM50A SNTB1 WAC ISG15 PPP4R3B CARM1 MON1B VARS1 GIPC1 EIF3A PUM1 CROCC SAAL1 UBE3A PSMD4 RPL26L1 IMPDH1 WBP2 NEDD4 IRF9 ORC2 SQOR CTU2 MRM3 SGTA ABCE1 IFIT1 CNTRL XPOT FUT8 TARBP2 EIF2B2 PEX19 XPNPEP1 NDC80 LIN7C TNPO2 EIF3E RPL21 PPIL4 DAPP1 SLC16A7 EIF2S1 SEC24A HAUS8 YARS1 PYCR3 PDCL3 TPD52 CDK9 TIMM17B VAPB OTUD6B C2CD2L DDA1 SPTLC2 LARP7 GMDS EXOSC2 USP15 NUP93 KIF3A CTH RPS4X CTNNA1 HAUS7 PSMC3 CCNB1 RACGAP1 PPP4R1 PFDN6 COPB1 TIGAR MRPS10 PKM TRIM25 UPF3B CPM XRCC4 SRA1 AACS C17orf75 CCT3 ALCAM ANKRD52 ARF4 RPL31 MBOAT7 STAT1 SAR1B SMS EIF4E MRPS11 RPL27A THG1L EIF1AD KIF11 TRIM23 SNUPN PHAX SORD STMN2 TUBAL3 INCENP NAA30 CHAF1A ARFGAP3 KIF22 EIF2B4 TCP1 LARS1 RAN SP140 ARF6 CDK1 FTSJ1 UBE2L6 SRP19 IFI16 SRP54 GAN RPS19 RILPL2 PSME3IP1 UBA5 XPO6 PARP14 CYB5B RPS2 GNE ANKRD28 BUB1B CLEC16A BAG3 PEX16 FAM111B PLK1 EIF2B3 WBP4 DTYMK GOLIM4 SVIP TUBGCP2 AHCY AVL9 LUZP1 RACK1 NT5C3A TACO1 HAUS6 TTC1 FOXRED1 EXOSC10 WDR26 EIF3G USP14 TXN2 EIF3H UBR2 PRXL2A RWDD4 USP9Y PSMD11 RAB3GAP1 YWHAH KCMF1 DUSP12 ADSS2 NCKIPSD NCEH1 S100A6 RFC5 CIT C2orf69 VBP1 XRN1 JPT1 RPL10 STK3 EIF3M PCM1 SAP30 CCT4 QNG1 BRAT1
Column: mmc3.xlsx-Th17_vs_Thp_Unique_Up_at_72h-Proteins_detected_as_differentially_expressed_between_Th17_and_Thp_and_up-regulated_in_Th17_when_compared_to_Thp_at_72h_not_detected_in_24h

Genes (651): SP1 SMAD3 CDS2 RMND1 CETN2 SELENOS HDAC1 CPNE3 MTHFS PEF1 ATAD2B SDHC VAMP2 SUCLG1 SRSF3 ABAT PTPN12 PTGES2 SVIL PCCA ZMYND8 ESYT1 ATE1 MAGOH PPP2R5E HDHD5 GSTM3 SMARCC2 RAPGEF1 ZFAND1 AGO2 MT-CYB PRKAR1B TBCB MITD1 RAD9A KGD4 ANPEP TRAPPC4 ELMOD2 ATP5PO ALLC MACROH2A2 CA2 NIPBL AGPAT5 KRT2 PRAG1 CDIPT TMEM43 MARK2 TARDBP HLA-F ATP5MG SUMO2 RBCK1 PITHD1 NDUFB1 VPS52 KRAS RASSF3 COQ3 CLN6 CEP57 HMG20A FDXR TAF4 HSD17B10 NNT ITPRIP ANO6 LCP2 CTBP1 ECH1 RORC C8orf82 UXS1 EEIG1 RAD50 TMX3 RNF7 PBRM1 GLYR1 GIT1 ZNF462 BCAP31 NCOR1 PDS5B SETMAR MT-ATP8 OXSM CISD3 HINT2 SPCS2 MT-ND5 FBL BRD1 PDHA1 TMEM205 CYBC1 CYC1 BLVRA ATRX ERH COQ8A USP24 ZGPAT ARID5B ZNF740 VIM KAT6A TSPAN14 ETFA NDUFA13 LACTB STRIP1 TXNRD2 AGK SARS2 MSL1 TDG UQCRC2 DGUOK RASSF5 NIN HNRNPA2B1 UBL5 XRCC5 DUSP11 ZNF24 USP1 TMED5 SMAD4 CD320 NDUFV2 GDPGP1 NDUFAF4 TGFBR2 HSPB1 PLGRKT OCIAD2 BCKDHA PITRM1 SLC25A20 RAB8B MYO18B GNG8 ARHGAP17 CBX1 ACADM NCBP3 PIGK ALDH5A1 MOB4 NUFIP1 ACTA1 UBXN6 TRAPPC2L ALDH3A2 CCDC154 UBE2F HNRNPUL2 GBP4 NAA16 PRKAR2A ALG6 IL7R FLII COA6 PDHB DGLUCY MIPEP NDUFB10 VPS51 TIMM8A CHURC1 SNU13 CDKN2AIP TNFSF10 VEZF1 SUDS3 RHOF TFAM SIKE1 CCAR2 CD7 TCF20 NEB SCAMP2 XIRP1 PCBP3 ICAM3 SEC11A TIMM10B EHMT2 GAK ATP5PB ACADVL DNPEP PPP1R12C FIS1 RPP25 HEXA MAVS PTPRC MT-ND4 ATP5PD ITPR1 APMAP PTPN6 TERF2 SACM1L SART3 DENND4B MACROH2A1 UQCRC1 CREB1 ARID1B NDUFAF3 NLRX1 SIRT3 TMEM65 RALGAPA2 NDUFA10 OSGEP DTNBP1 ESYT2 NDUFS8 GCDH ACOT13 RNF13 ALG11 CPT1A PRR12 FYN FAHD1 PHF14 UTP23 TFAP4 CBFB TMPO ELMO1 STIM1 VCPIP1 CNTROB RSBN1 TTC19 NDUFS3 SATB1 BHLHA15 BCL2L13 LRRFIP1 UGGT1 HMGN4 COQ9 MAN1C1 NDUFB11 TMED2 CFAP20 TP53RK DIDO1 ATP5PF PGRMC2 PHC3 SARNP RCOR3 DLST C19orf53 ARIH1 NDUFB9 MCCC1 ATP5MK HMGA1 LSM6 ODF2 WNK1 SPTBN4 LEMD2 NDUFB5 TMEM245 TBC1D17 THNSL1 MYH14 MBD1 YLPM1 PRKACG DDX17 NDUFA7 ERAP2 LBR ATP5F1C ACO2 NDUFS1 MAPK13 TSC22D3 NDUFV1 MCCC2 ATP5ME RALY NOP58 SFXN2 VTI1B TAF7 ARMC8 SETD1A BTF3L4 SEC22B UQCRQ RAB43 MCUB SLC25A11 MT-CO1 ATP5MF PRKCD MTCH2 IVD C16orf54 PRCC NME3 WDR5 KDM3B COX7A2L PARS2 FAM32A TTR PPWD1 COX6C SLC25A12 CARMIL2 AGO3 YY1 TMBIM1 SOD2 RBBP5 SYPL1 ARID4A UBTF GPX7 SLC7A6 MIOS THEM6 TMEM11 RIPK1 TRIM24 SELENOF RDH14 CHD3 FOXK1 POLR2I SDHD SURF2 GNAS PDPR MIS12 VRK3 CNBP AGPAT3 CENPB PGK2 PCNT MORC2 ATP5F1D NCOA5 AK2 TAF15 CBR4 TAF5 BCL2 XPC EWSR1 LMNB2 CHD5 RBMXL1 NDUFA3 SRSF1 POGLUT1 ZMYND11 BCL11B SSBP1 TOP2B PCCB OVCA2 NDUFA12 STAT5A CRTAP GNG2 UQCRH RFX1 NDUFA8 MTMR9 METTL18 RTCB SMAD2 RUNX1 RAB5C MIS18A SUCLG2 STRN CELF2 SPRYD4 OPA3 SLC25A46 ECI1 ARMC10 HADHB NDUFA11 PRAF2 ECHDC1 NOP10 PPTC7 PTBP3 CXXC1 STAG2 ECHS1 SDHA ATP5F1A ZNF787 DIABLO LIPA APOOL KDM6B HDGFL2 THAP11 CPNE1 MOCS3 SEC23A MSI2 NTHL1 NDUFS2 MMAA ALG3 SP2 UBR1 PRP4K USP5 CNPY3 NDUFB8 CD2AP IDH3G ITGB2 NDUFB4 DPP7 AMPD2 MPRIP BDH1 H2AX TEX30 NOP56 CENPC BLOC1S1 LMNB1 RPS6KA4 SUCLA2 RNF113A ANK3 TAF6 TOMM40L BLOC1S4 AGMAT PDK1 RUSF1 H6PD HMGN1 GMEB1 SUMO3 NADK2 MT-CO3 TMX4 KAT7 CD99 TYK2 ALOX5AP MAZ PPA2 HOOK1 CYB5R1 VPS36 ACAA2 RCAN3 PSIP1 AP4S1 ATL3 MIMS1 DGAT1 IRF2 TBC1D10A BRD4 NUMA1 ACADSB RALGAPB HLA-E TOR1AIP1 HNRNPD COX4I1 STAG1 CBX4 COX6A1 ARB2A APEX1 PURB EFR3A SMARCD2 GANAB SMARCE1 FOSL1 WDR82 NDUFS7 HNRNPA3 FXN NUDT19 SIRT5 COXFA4 TRIM28 SHPK NKIRAS2 NDUFB7 HLA-DRA TMPPE PHC2 UQCRB EPS15L1 LYRM4 PHF23 UQCR10 USF2 PRKDC IKZF1 PITPNC1 SDR39U1 ALDH4A1 VPS18 PCYOX1 ZC3H4 NFXL1 EHMT1 HNRNPR PLEKHF2 RUFY1 TRAPPC10 XRCC6 PIGS ZNF428 PITPNM1 TBC1D9B IARS2 SP3 HIBCH BCAT2 VPS4A GUSB HSDL1 SMCHD1 TRAM1 CISD1 SNF8 TATDN3 ATP5MJ H3C15 PTGR3 SAP130 MEN1 QDPR HK1 BUD31 UBE2G1 DHRS7 MPV17 SLMAP NRM TMEM256 SERPING1 ITPR2 GCA SRPK2 BRD7 CREBBP HSPA2 ZNF384 VPS25 CYP20A1 ISOC2 MORC3 NDUFB3 ETHE1 MT-ND1 H4C1 NDUFA2 MSN C2 NDUFA9 NHEJ1 HECTD3 GATD3 CCDC93 HADHA PIP4K2B DEK PDCD6 ARID2 CHMP6 MTMR1 POLG GNB1 CTCF TRAPPC1 AIFM1 CENPV SDHB BCL7C CNST THOC7 FTL SYNJ2BP PCYOX1L UNC13D MFN2 IKZF2 GFER LMAN2 SYNJ2 DDX23 NLRC3 PRKCSH BRPF1 TIMM10 ZNF148 DSP NDUFA5 CEP290 IBA57 MVB12A TAF2 LYSMD2 ARL6IP5 TSEN2 RDH13 FOXP1 LANCL2 NDUFA6 CD47 PIGT HADH TBC1D13 NSD3 FBH1 TIMM9 NDUFS5 YY2 MOGS RANBP10 AUH
Column: mmc3.xlsx-Th17_vs_Thp_Unique_Down_at_72h-Proteins_detected_as_differentially_expressed_between_Th17_and_Thp_and_down-regulated_in_Th17_when_compared_to_Thp_at_72h_not_detected_in_24h

Genes (81): IL4I1 DHCR7 HSD17B7 ICAM1 FAS FASN SGPL1 ALCAM BASP1 NAMPT NSDHL CCR4 SLC5A6 FDFT1 RDX TNF SH2D2A JUNB SYP CYP51A1 MSMO1 HERPUD1 GPR171 RUNX1 SEMA7A SLC7A5 DHCR24 LMNA CTLA4 CD274 LIF TGFB1 ACSL1 CENPE TYMP CDK6 ACAT2 STING1 COXFA4L3 KDSR RDH10 CD109 FADS2 BHLHA15 KDM6B IDI1 IL2 FOSL2 SLC27A2 ZBED2 NDFIP2 SCD RBPJ SIRT1 CCL20 PREX1 ACSL4 PFKFB3 TNIP1 HUWE1 SLAMF1 TMEM97 UHRF1 GZMB EHD4 ICOS IVNS1ABP SQLE PDCD1 VDR ATP1B1 MYOF LDLR LTA GLS CLPTM1 DUSP4 ACSL3 AHR HMGCS1 GALNT2
Column: mmc3.xlsx-Th17_vs_Th0_Up_at_24h-Proteins_detected_as_differentially_expressed_between_Th17_and_Th0_and_up-regulated_in_Th17_when_compared_to_Th0_at_24

Genes (64): CTSS TTR TMEM131L UBE2L6 DSG1 CYTIP BCL2L1 IL16 LBH ARL2BP TIAM1 GNG8 GPR183 ETS1 RILPL2 TGFBR2 FYN PRKD2 CD74 FGD3 SH3BGRL3 CASP10 ABRACL CALML5 BTLA LIMD2 JAK1 TMEM120A SH3BGRL TRAT1 HVCN1 KRT2 ERF NFKBIB CLEC2D TNFSF8 INPP4A TAGAP CPM INPP4B CD200 MSL3 CASP3 PDCD4 MAPRE2 TBC1D4 SIRPG APBB1IP STAT4 CD247 MARCKS PDRG1 GAMT TIPE2 UBE2F IRF8 CCDC50 LAIR1 STAP1 MRM3 ELF1 IGF2BP3 ITM2A CYTH1
Column: mmc3.xlsx-Th17_vs_Th0_Down_at_24h-Proteins_detected_as_differentially_expressed_between_Th17_and_Th0_and_down-regulated_in_Th17_when_compared_to_Th0_at_24

Genes (21): CD274 CCL20 TYMP IL4I1 SGPL1 RUNX1 RDX EHD4 SYP PFKFB3 BASP1 ALCAM IVNS1ABP ATP1B1 LMNA PDCD1 RBPJ SH2D2A SEMA7A ACSL4 SLAMF1
Column: mmc3.xlsx-Th17_vs_Th0_Common_Up-Proteins_detected_as_differentially_expressed_between_Th17_and_Th0_and_up-regulated_in_Th17_when_compared_to_Th0_at_both_24h_and_72h

Genes (8): GNG8 CD247 ETS1 ITM2A HVCN1 TIAM1 PRKD2 LIMD2
Column: mmc3.xlsx-Th17_vs_Th0_Common_Down-Proteins_detected_as_differentially_expressed_between_Th17_and_Th0_and_down-regulated_in_Th17_when_compared_to_Th0_at_both_24h_and_72h

Genes (90): EML2 IRF7 IFI44L GPD1L PPFIBP1 OAS2 PLSCR1 ISG15 CHMP5 SQOR DTX3L TXNIP IFI44 ISG20 UEVLD PARP9 MYO1G DDX60 GOLIM4 PTGFRN CLIC4 DCAF8 S100A10 ZFP36L2 CRIP2 ANLN MX1 STXBP1 IFIT5 IFIT2 CAPN2 LRRC57 IFIT1 TIMP1 OASL TIFA PGM2L1 S100A6 HERC5 FURIN FNBP1L NUB1 PALLD ENO2 VIM ITGA5 NT5C3A REL RIGI IFIH1 NEK7 MYADM PARP10 FOXO1 FHOD1 CNTRL ARL8A EIF2AK2 CIAO2A NEDD1 CD9 XRN1 SLC1A4 STAT2 PARP14 UCHL1 APOD DNAJB5 PTEN FANCG ATF3 MASTL VCL ARFGAP3 OAS1 SMTN OAS3 CMPK2 RASGRP4 APOBEC3G MARCHF7 DIP2B UQCC4 CTNNA1 LGALS3 TNFSF8 NCF2 ARL8B AHCYL2 IFIT3
Column: mmc3.xlsx-Th17_vs_Th0_Unique_Up_at_72h-Proteins_detected_as_differentially_expressed_between_Th17_and_Th0_and_up-regulated_in_Th17_when_compared_to_Th0_at_72h_not_detected_in_24h

Genes (52): IKZF1 UHRF1 RAD18 PTPRCAP APOA2 ZC3HAV1L TFAP4 CHURC1 ITM2B IL2RG NDFIP1 ITM2C NDFIP2 RGS14 SPOCK2 ATM NOA1 PCLAF CASP1 BUD31 DGKZ TIMM8B COQ5 RNF138 COQ8A CEP250 DBN1 VPS37B COX7A2L DDX28 BCKDHA CALCOCO2 ACSS1 CPD OCIAD2 ACSF3 CD3G SATB1 FSCN1 ZNF512 ACTBL2 EVL NSD2 SMAD3 DUSP11 ZNF22 CNBP ANXA1 THAP11 TMSB10 IL32 PHF6
Column: mmc3.xlsx-Th17_vs_Th0_Unique_Down_at_72h-Proteins_detected_as_differentially_expressed_between_Th17_and_Th0_and_down-regulated_in_Th17_when_compared_to_Th0_at_72h_not_detected_in_24h

Genes (113): CTLA4 KRT2 STING1 SLC5A6 KDSR TRAT1 HERPUD1 INPP4B TMEM131L STAP1 DHCR7 SH3BGRL3 CYTH1 INPP4A RILPL2 FDFT1 ZBED2 UBE2F TNF ACSL1 IDI1 GPR183 CASP3 PREX1 LBH ICAM1 TTR CYTIP LTA SLC7A5 MARCKS DUSP4 CCDC50 FYN IL2 LIF TMEM120A RDH10 CD200 GPR171 MSL3 ELF1 SCD TGFB1 FADS2 FASN CTSS CDK6 SIRPG FGD3 FOSL2 TIPE2 CD74 JAK1 UBE2L6 VDR NFKBIB HSD17B7 NAMPT FAS GZMB TBC1D4 KDM6B PDCD4 SLC27A2 HUWE1 IL16 TAGAP ACAT2 BHLHA15 LAIR1 MYOF CD109 BTLA ARL2BP HMGCS1 BCL2L1 APBB1IP TMEM97 CLPTM1 CYP51A1 CENPE CASP10 PDRG1 DHCR24 NSDHL AHR GAMT ICOS STAT4 MAPRE2 SIRT1 MSMO1 CCR4 CALML5 GLS TNIP1 GALNT2 IRF8 CLEC2D CPM TGFBR2 COXFA4L3 JUNB ERF DSG1 SQLE LDLR SH3BGRL MRM3 ABRACL IGF2BP3 ACSL3
Column: mmc3.xlsx-Th17_vs_Th0_DE_prot_Unique_24h-Proteins_detected_as_differentially_expressed_between_Th17_and_Th0_only_at_24h

Genes (139): ENO2 SATB1 EML2 CALCOCO2 PTPRCAP XRN1 RNF138 ACSF3 IKZF1 IFIH1 PARP14 ACTBL2 IFI44 DCAF8 VCL ZNF22 VIM CPD CNTRL SQOR EVL REL VPS37B ATF3 PCLAF ISG15 NUB1 CTNNA1 ANXA1 RGS14 MYO1G COQ8A ARFGAP3 APOBEC3G IRF7 PHF6 SMTN MASTL ATM DUSP11 CHMP5 TMSB10 CLIC4 CMPK2 TIMP1 FHOD1 SMAD3 DIP2B UCHL1 OCIAD2 CIAO2A AHCYL2 APOA2 NOA1 TFAP4 NEDD1 IFIT2 BCKDHA CEP250 ZFP36L2 ISG20 DGKZ CASP1 DDX60 ITM2C CD9 S100A6 ZC3HAV1L ANLN LGALS3 RAD18 IFIT5 FURIN PARP9 CRIP2 PTGFRN DNAJB5 NDFIP1 UQCC4 PLSCR1 CD3G DTX3L OAS1 ITM2B ITGA5 PPFIBP1 MYADM IL2RG PALLD RIGI APOD IFIT1 TIMM8B DBN1 IL32 GPD1L NCF2 PARP10 FNBP1L TIFA ARL8B STAT2 PTEN CAPN2 MX1 OASL RASGRP4 ACSS1 BUD31 GOLIM4 FANCG IFIT3 ARL8A UEVLD NEK7 PGM2L1 NSD2 EIF2AK2 IFI44L TXNIP FSCN1 HERC5 LRRC57 SLC1A4 MARCHF7 ZNF512 SPOCK2 CNBP THAP11 S100A10 OAS3 NT5C3A DDX28 FOXO1 STXBP1 CHURC1 OAS2 COQ5 COX7A2L
Column: mmc3.xlsx-Th17_vs_Th0_DE_prot_Unique_72h-Proteins_detected_as_differentially_expressed_between_Th17_and_Th0_only_at_72h

Genes (32): CCL20 NDFIP2 SGPL1 ATP1B1 CD274 EHD4 LIMD2 PDCD1 TNFSF8 HVCN1 CD247 IVNS1ABP SEMA7A SYP ETS1 ALCAM LMNA BASP1 ITM2A ACSL4 PRKD2 RBPJ GNG8 SLAMF1 SH2D2A RUNX1 IL4I1 PFKFB3 TYMP TIAM1 UHRF1 RDX
Column: mmc3.xlsx-Th17_vs_Th0_Common_DE_proteins-Proteins_detected_as_differentially_expressed_between_Th17_and_Th0_at_both_24h_and_72h

Genes (19): BASP1 SATB1 CD44 STAT3 CTNNA1 BATF SMAD3 VIM JUNB SIRT1 DOK1 ETS1 RORC ATF3 FAS LMNA OASL STAT4 IRF7
Column: mmc8.xlsx-Antibody_info-Unnamed_0
Caption: Table S7: Supplemental Table Information for Antibodies, Quantitative PCR Primer and Probes, and SATB1 siRNA Sequence

Paper: PMC6330361 (part 4 of 4)
